Gene lists read by software from the paper's tables and supplementary files (Rummagene). Names were converted to human gene symbols, whatever the organism studied; row order is not kept.

Genes (29): CDK6, FLT3, FGFR4, ESR1, EGFR, EZH2, ARAF, AR, CSF1R, DDR2, FGFR1, FGFR3, CDK4, CTNNB1, CBL, FGFR2, AKT3, AXL, ERCC2, ALK, AKT2, CCND1, ERBB2, ERBB3, AKT1, CHEK2, ERBB4, BTK, BRAF
Column: CJP2-7-220-s002.xlsx-Table_S2-Table_S2
Caption: detection. Antibodies and scoring methods used for immunohistochemistry are summarized in supplementary material, Table **S1**  Table S1. Antibodies used for immunohistochemistry Table S2. List of gene targets in Oncomine Comprehensive Assay v3 Table S3. Characteristics of specimens for DNA methylation profiling Table S4. Clinicopathological characteristics of carcinomas used for pyrosequencing assay Table S5. GATA3 pyrosequencing assay primers Table S6. CN gains/losses in MGA and adjacent BC Table S7. ERBB4 CN by FISH Table S8. NGS details Table S9. List of genes examined in the 850 K array analysis Table S10. CpG sites within GATA3 examined in the 850 K array analysis  Click here for additional data file

Genes (29): H3C2, JAK2, HRAS, JAK3, MAP2K2, KIT, MAP2K4, MDM4, MYC, MAP2K1, GNA11, MET, MED12, MAGOH, IDH2, MTOR, JAK1, GATA2, IDH1, FOXL2, HNF1A, H3-3A, MAPK1, GNAS, KDR, KNSTRN, GNAQ, MAX, KRAS
Column: CJP2-7-220-s002.xlsx-Table_S2-Unnamed_1

Genes (28): TOP1, MYCN, SMO, PDGFRB, PIK3CB, SPOP, RAC1, SMAD4, RET, ROS1, SRC, NRAS, XPO1, NFE2L2, U2AF1, PDGFRA, NTRK1, TERT, RHOA, PPP2R1A, NTRK2, MYD88, STAT3, PIK3CA, PTPN11, SF3B1, RAF1, RHEB
Column: CJP2-7-220-s002.xlsx-Table_S2-Unnamed_2

Genes (29): CREBBP, ATRX, CDKN2A, ATR, PMS2, ARID1A, BRCA1, NBN, ATM, BAP1, NF2, MRE11, NOTCH2, MSH6, BRCA2, MSH2, FANCD2, CHEK1, PALB2, CDKN2B, FBXW7, CDKN1B, FANCI, NOTCH1, MLH1, CDK12, NOTCH3, NF1, FANCA
Column: CJP2-7-220-s002.xlsx-Table_S2-Unnamed_4

Genes (18): PTCH1, RAD51, POLE, STK11, RAD51D, RNF43, TSC2, SMARCA4, RAD50, SMARCB1, SLX4, TSC1, TP53, RB1, SETD2, PTEN, RAD51C, RAD51B
Column: CJP2-7-220-s002.xlsx-Table_S2-Unnamed_5

Genes (29): KRAS, FGF19, CDKN2A, CDKN2B, ALK, EGFR, CDK2, BRAF, CCND3, IGF1R, AKT1, KIT, CCND1, CDK6, AKT3, FGFR4, ESR1, FGF3, ERBB2, AKT2, FGFR3, FGFR2, AXL, CCNE1, FGFR1, FLT3, CCND2, CDK4, AR
Column: CJP2-7-220-s002.xlsx-Table_S2-Unnamed_7

Genes (18): PDGFRB, MET, TSC2, MDM2, PPARG, MYC, PIK3CB, MDM4, MYCL, NTRK3, RICTOR, PDGFRA, NTRK2, MYCN, PIK3CA, TERT, NTRK1, TSC1
Column: CJP2-7-220-s002.xlsx-Table_S2-Unnamed_8

Genes (29): JAK2, ERBB4, KRAS, BRCA2, BRAF, ESR1, ETV5, EGFR, FGFR2, FLT3, AR, NF1, MYBL1, FGFR1, ALK, FGR, BRCA1, ETV1, ERG, MDM4, AKT2, NOTCH1, CDKN2A, AXL, MYB, ETV4, ERBB2, FGFR3, MET
Column: CJP2-7-220-s002.xlsx-Table_S2-Unnamed_11

Genes (22): RAF1, PDGFRB, RSPO3, RELA, NOTCH4, PRKACA, ROS1, NUTM1, PRKACB, PPARG, RET, RSPO2, NTRK1, NRG1, PDGFRA, RB1, NTRK2, TERT, NTRK3, PIK3CA, RAD51B, PTEN
Column: CJP2-7-220-s002.xlsx-Table_S2-Unnamed_12

Genes (12): FBXW7, PMS2, FGFR2, ATM, TP53, PTEN, PIK3CA, CTNNB1, ERBB4, AKT1, MET, KIT
Column: CJP2-7-220-s002.xlsx-Table_S8-Unnamed_1

Genes (412): PGR, PCDH18, EZH2, GMDS, ANXA9, DUSP16, TP53RK, NUTF2, SUZ12, THBS4, SUOX, ETNK1, AQP5, DUSP4, CHD3, RAB5C, TFCP2, IVNS1ABP, ZNF329, NOTCH3, SMYD3, TWIST2, FSIP1, CGGBP1, TGIF1, MBD5, CST4, IER3, CRABP2, MLPH, GGCX, ZEB1, PCP4, AIRE, RBPMS, HOXA1, PFKP, RORA, ZNF624, ALPI, HOXD8, IPO11, STXBP1, YARS1, S100G, CEBPA, VWF, WDFY3, ZSCAN10, THAP10, MAF, KRT7, NRIP1, PHF5A, ZNF217, TSC22D3, SPIB, TGOLN2, RAB6A, SKIL, HOXB2, BZW1, EIF5A, CALCR, SVIL, TPO, WWP1, LDHA, CHFR, SNAI2, EPAS1, HS6ST3, PTPN2, GATA3, CCNA2, TP53I11, PHTF1, SOX17, HBP1, CCNG2, SULF2, CTTN, LTF, CCNI, ZNF566, STC2, BCL11B, JUP, VDR, PPARGC1B, SFXN5, ART3, CRABP1, PCBP1, GCHFR, IRS1, AR, BRD3, ADCY9, HNMT, RAB31, TPD52, KLF4, ZNF408, ETV5, NR1D1, TMEM45B, MIPEP, OSTF1, IRF7, CHPT1, RPL36, SEPHS2, IRX5, DTNBP1, MATN3, ANXA8, ZNF24, MBD2, DTX1, FCHO1, RAB27B, TDG, RXRG, ATF5, E2F1, KLF9, CITED1, SHANK2, MATN1, KRT6B, PAIP2, SUPT16H, GNE, CCN5, NFE2L3, ZEB2, ENSA, BCAS1, HSF1, PCSK6, CSN3, CKS2, ETV1, PCNA, EPOR, MGP, LMO4, HGS, MLXIPL, IFIH1, BCL9, RAB10, ESR1, THBD, CLDN4, FOXP1, ZNF226, CTNNB1, NCOA2, RABIF, MRPL3, LSP1, STC1, PINK1, RARS1, DUSP10, RTN1, CTBP1, TOB1, CLDN10, PRRX1, FAABTP, OPHN1, IQGAP1, EXOSC10, FN1, RAI2, CKAP2, CIRBP, ID3, HMGB2, DMBT1, FOXP2, PTPN12, ISOC1, NCOA3, SDS, MTHFD2, GULP1, TNPO1, ANKRD29, MRPL50, MEF2C, SELENOI, NPAT, SOX10, PMAIP1, HOXC10, DCN, PALMD, ZNF423, BRD2, GRK5, MFN2, IQCE, PTTG2, SOX7, KIAA1217, ZNF614, HHAT, TCERG1, CAMTA2, EGR2, THRA, WNK2, CROT, TFPI2, ATF3, BDKRB2, RPS19, FOXC1, ZNF462, NUDCD2, GGA2, RAB18, TOLLIP, NUCB2, IL1RN, SUV39H1, ANXA3, NDC80, RNF141, MYB, KRT19, RBKS, FHL2, AXIN1, RNF13, STYK1, SHOX2, WDR17, GPR160, LHX2, SASH1, IL24, GDF15, RAN, KIF9, FBXO8, FOXI1, GLUD1, HOXA5, CEP15, ZBTB2, EPHB3, ELF5, HOXC4, XBP1, IRS2, TSPAN15, TNPO3, DMRT2, HMGN3, TGFB1I1, EBAG9, SOX18, NOLC1, KIAA0040, CNFN, TP53, PROM1, SP4, WDR48, RAB9A, CDKN2A, EMP2, NTS, SORT1, NXN, BLVRA, CPM, GPC4, NCALD, TCEA2, POU2AF1, ARMH3, DUSP1, ANKRD12, BMP2K, ZNF367, MYO5B, OLFM1, PCDHB2, SORD, KLF2, FOXA1, KLF15, ADCY3, FANK1, NR1H3, TFB1M, TFCP2L1, HLF, GAPDH, AGPAT3, PDAP1, EPN3, RAB38, PDZK1, ADK, MFGE8, TPBG, SEPTIN6, ECSIT, ADORA1, PAPSS2, PTP4A2, HHEX, VGLL2, SIX1, MEIS1, C16orf54, ZHX2, PVALB, ITM2A, RALGPS2, USF2, CHCHD7, EML4, CRADD, PPARG, HOXD9, PDCD6IP, DUSP9, BARD1, PTCHD1, EGR3, BMP6, BLNK, FBXO9, TOP2A, ZBTB1, ZBTB16, MYEF2, MYH11, FMO2, STX18, NUSAP1, CDC27, SATB1, SOX2, ETV4, COMT, CLDN8, AMFR, PAX6, PHACTR2, DMRTA2, EEF1A2, FOXM1, STK32B, ZNF521, SECISBP2, TMF1, TERT, E2F7, FLI1, MAPK1, MXD4, DHCR24, FEN1, PRC1, EIF4E, PDE7A, EHF, TWIST1, CALR, RYBP, ELF3, PCMT1, TFAP2C, EPO, EGR1, GPR39, CAPN13, EREG, IRF6, HOXC6, SNRPA, PENK, TNIK, IL4, CCNA1, AASS, PFKFB3, TEAD4, GTF2IRD2, STAG1, GRHL2, CRHR1, RNF170, GAL3ST4, DBP, NDRG2, ATXN3, TSHZ2, RAB20, EBF1, HS6ST2, TXNIP, BMP4
Column: CJP2-7-220-s002.xlsx-Table_S9-Table_S9

Paper: PMC8073017
